Paper: PMC8545530
Source: Rummagene, which extracts columns of genes from supplementary tables. Genes are given as human symbols even where the study used another organism, and not in the table's order.

Column: 5954036.f1.docx-0-SPI1
Caption: Table S1: 100 top coexpression genes with NCFs. NCFs' coexpressed genes (100) were identified from GEPIA2 and conducted pathway enrichment analyses via the DAVID tool  Click here for additional data file
Genes (8): ITGB2 NCF4 NCF2 VAV1 LAPTM5 CD53 PILRA HCK

Column: 5954036.f1.docx-0-WAS
Genes (9): FCER1G CD4 JAML NCKAP1L IL10RA DOK2 SASH3 LAT2 SELPLG

Column: 5954036.f1.docx-0-ARHGAP30
Genes (9): LCP1 CYTH4 TYROBP CD33 NFAM1 MS4A6A LILRB4 DOCK2 CD300LF

Column: 5954036.f1.docx-0-AIF1
Genes (7): FERMT3 SIGLEC9 LILRB2 CD37 MYO1F LPXN GMIP

Column: 5954036.f1.docx-0-C1QC
Genes (9): TIPE2 SH3BP1 ARRB2 PLEK CD86 CLEC4A FMNL1 HCLS1 DOK3

Column: 5954036.f1.docx-0-RGS19
Genes (9): BIN2 TBXAS1 LAIR1 HLA-DMB SNX20 STAC3 AOAH SCIMP GPSM3

Column: 5954036.f1.docx-0-OSCAR
Genes (9): IGSF6 SLC15A3 ARL11 CTSS C1QB EVI2B C3AR1 PARVG CORO1A

Column: 5954036.f1.docx-0-NLRC4
Genes (7): C1QA IKZF1 HLA-DRA BTK LCP2 LY86 WDFY4

Column: 5954036.f1.docx-0-FAM78A
Genes (9): RASGRP4 GPR141 SLAMF8 CD84 LGALS9 SAMHD1 CSF1R CD48 LILRA6

Column: 5954036.f1.docx-0-APOBR
Genes (8): FPR3 MILR1 LILRB1 MNDA RNASE6 SIGLEC1 GPR65 CLEC7A

Column: BMRI2021-5954036.nxml--Description
Caption: we have also observed a higher correlation between NCFs and immunosuppressive immune infiltrating cells (**Table 3**)  Correlation analysis between NCF1, NCF2, and NCF4 and gene markers of immune cellsCorCD8 T cellCD8BT cell (general)CD3ECD2B cellCD79AMonocyteCD115 (CSF1R)TAMCD68IL10M1 macrophageIRF5cox2 (PTGS2)M2 macrophageVSIG4MS4A4ANeutrophilsCD11b (ITGAM)CCR7Natural killer cellKIR2DL3KIR2DL4KIR2DS4KIR3DL1KIR3DL2KIR3DL3Dendritic cellHLA-DPB1HLA-DQB1HLA-DRABDCA-1 (CD1C)BDCA-4 (NRP1)CD11c (ITGAX)Th1STAT4IFN-γ (IFNG)TNF-α (TNF)STAT1Th2STAT6STAT5AIL13Tfh
Genes (25): KIR2DS4 STAT5A KIR2DL4 HLA-DQB1 STAT1 KIR3DL3 CD2 HLA-DPB1 KIR3DL2 CD3E CD79A HLA-DRA IL10 CD68 STAT6 STIM1 IL13 IRF5 MS4A4A CCR7 KIR3DL1 KIR2DL3 CD8B STAT4 VSIG4
